Paper: PMC5008632
Source: Rummagene, which extracts columns of genes from supplementary tables. Genes are given as human symbols even where the study used another organism, and not in the table's order.

Column: pone.0161472.s005.doc-0-Unnamed_1; pone.0161472.s003.doc-0-Minor_Allele_Frequency_2
Caption: p-value = 0.01. There was no significant difference in bone lead levels by genotypes (**S4 Table**)  Genotype frequencies and bone lead concentrations by genotype.(DOC)  Click here for additional data file
Genes (7): HFE, APOE, HMOX1, ALAD, AGT, VDR, GSTP1
